Paper: PMC6383943
Gene lists read by software from the paper's tables and supplementary files (Rummagene). Names were converted to human gene symbols, whatever the organism studied; row order is not kept.

Column: pbio.3000134.s021.xls-S_Fig7b-gene; pbio.3000134.s021.xls-S_Fig7c-Gene
Caption: ***(P ≤ 0.001), and ****(P ≤ 0.0001). Individual numerical values can be found in **S1 Data**  Numerical data and statistical analyses.Numeric data shown in separate excel spreadsheets.(XLS)  Click here for additional data file
Genes (9): PLA2G2D, PF4, CD163, GPX3, CCL5, CCL7, TREML2, CCL24, AXL
